Gene lists read by software from the paper's tables and supplementary files (Rummagene). Names were converted to human gene symbols, whatever the organism studied; row order is not kept.

Genes (195): ACOT13 ALG13 ANXA1 ANXA3 AP3D1 ARLN ARPC2 ARPC3 ARPP19 ATG3 ATG5 ATP5F1C ATP5MJ ATP5PF ATP6V0E1 ATP6V1D ATP6V1E1 ATP6V1G1 B2M BCL2A1 BLOC1S1 BLOC1S2 BLVRA BRD4 BTF3L4 BUD31 C1GALT1C1 C8orf76 CARD16 CASP1 CASP2 CBX5 CCNH CD58 CDIP1 CEP15 CGRRF1 CHAC2 CHCHD1 CHCHD2 CHERP CHMP5 CIAO2A CKLF CKS2 CLEC2B CLEC4D CLIC1 CLUH CNIH4 COMMD10 COPS5 COX14 COX7C CRIPT CSTA DBP DCHS1 DPH3 DPY30 EAPP ENSA ENY2 ESYT1 ETF1 EVI2A EXOSC1 EXOSC3 FAM111A FAM222B FAM32A FEM1C GGCX GLG1 GLRX GMFB GTF3C2 H2AZ1 HACD4 HAT1 HINT3 HIPK2 HMGB2 HNRNPC HNRNPUL1 HSBP1 HTATIP2 HUWE1 IAH1 IFT25 IGBP1 IRF2BP2 JAK1 KGD4 KIN KYNU LAMTOR3 LAMTOR5 LARP1 LSM1 LSM10 LSM6 LY96 LYRM1 MCTS1 MED28 MED30 MED7 MGAT5 MKKS MLXIP MMADHC MPC2 MRPL15 MRPL22 MRPL40 MRPS14 MRPS18C MRPS28 MS4A4A MT-ATP6 MT-ND4 MYL12B MYL6 N4BP2L2 NCOR2 NDUFB1 NDUFB2 NDUFB3 NKAP NUDT21 ORC4 OSER1 PCMT1 PDCD6 PEX2 PHF20L1 PHF5A POLB POLE4 POLR2K POM121C POMP PRPF8 PRRC1 PSMA2 PSMD9 PTBP1 PTRH2 PUM1 RAI1 REEP5 RNF7 RPA3 RPL26L1 RPS19BP1 S100A6 S100A8 S100A9 SAP30L SART3 SEC11A SEC31A SELENOT SF3B6 SFT2D1 SMARCA4 SMUG1 SNX2 SRGN SRP14 STARD3NL STK17B STX7 SUB1 SUPT4H1 SUPT5H THAP6 TIMM8B TMCO1 TMEM126A TMEM167A TMEM59 TNFSF10 TRIP4 TXN TXNDC17 U2AF2 UBL5 UFD1 UQCRQ USP7 ZBTB4 ZC3H4 ZNF609
Column: 44342_2024_4_MOESM1_ESM.xlsx-GSE93272_top_table-Gene_symbol

Genes (220): ACOT13 ACTG1 AIF1 AIMP2 AKR7A2 ALDH9A1 ANKRD22 ANXA7 AP4B1 AP5B1 APEH ARG1 ARHGAP17 ATP5F1E ATP5MJ ATP5PF ATP6V0E1 ATP6V1D BHLHE40 BICDL1 BLOC1S1 BUD31 C6orf136 CALM3 CAMP CARD11 CBX3 CCDC92 CD74 CD81 CD96 CDC37 CDKN1C CKLF CLEC2D COPS7B COX7C CPEB3 CRKL CRY1 CXCR3 DAZAP1 DCTD DDIT3 DDX24 DDX54 DNAAF5 DNAJA3 DNMT1 E4F1 EDEM1 EIF2B1 EIF4A3 ELOB EP400 ETS1 F5 FAF2 FAM110A FAM43A FBXL12 FBXO21 FNBP1 FOXJ3 FRMD8 GATA2 GDPD3 GID8 GIMAP6 GLRX GMDS GNB1 GNE GSE1 GTF2B HERC1 HK3 HNMT HNRNPAB HNRNPD HNRNPDL HNRNPH1 HNRNPR HPS6 IARS1 IFT20 IL2RB ILF3 INTS9 IRAK2 ITGB1 JADE1 KCTD5 KLF13 KLF2 LCP2 LEO1 LHFPL2 LSM10 LTO1 LY96 MAGED1 MAT2B MCEMP1 MDFIC MED24 MED29 METAP1 MFNG MIDEAS MIF4GD MTRFR MXD3 MXD4 MYL6 MYL6B NBEAL2 NCF4 NDUFB3 NOAZFP NRDC NTNG2 NUP214 NUP62 NUP93 OPN3 ORM1 ORM2 PACSIN1 PAFAH1B1 PARP1 PAXIP1 PCBP1 PDHA1 PDHB PGLYRP1 PGRMC2 PHACTR4 PHRF1 POFUT1 PRKCH PRPSAP1 PSMG2 PTBP1 PUF60 PUS1 PYCR2 QSOX2 RAB11FIP3 RAB24 RAB9A RBL2 RBP7 RCC2 RFTN1 RNASE2 RNF214 RNF216 RNF34 RNPS1 RPA1 RPLP2 RRAGD RUNX3 S100A8 S100A9 SBF1 SEPTIN9 SH2B3 SHMT1 SIMC1 SLBP SLC22A17 SLC25A3 SLC25A5 SLC52A2 SLPI SMAD7 SOX13 SPOCK2 SRF SRP54 SRPK1 SRRM1 SRSF5 STK38 STX10 SUGP2 SUMO3 TBC1D31 TCTN3 TEX261 TFG THAP11 TJAP1 TLR5 TMA7 TMCC3 TMEM109 TRIM51 TRRAP TSHZ1 TSPYL1 TTF2 TXN U2AF2 UBL5 UVRAG VPS9D1 WDR4 WDR59 WRNIP1 XPNPEP1 YEATS2 ZC3H7A ZCCHC14 ZMYND8 ZNF207 ZNF212 ZNF696
Column: 44342_2024_4_MOESM1_ESM.xlsx-GSE15573_top_table-Gene_symbol

Genes (130): ACTB ACTG1 ADGRB1 ALB AP2M1 ARF3 ARF4 ARHGDIB ATP10B ATP2B1 BDKRB1 BLOC1S4 CA14 CAPZB CCL5 CCND3 CCR7 CCT7 CD37 CD74 CDC50A CDK18 CEL CFL1 CHD9 CIC CLEC3A CORO1A CPNE3 CTSW DDOST DHX34 DOC2A EDA2R EDRF1 EEF2 EGR1 EGR4 EI24 ENTPD1 FBLIM1 FCGR2A FERMT3 FFAR3 FNBP1 FRYL GABRD GNAI2 GPATCH4 GPR18 HCAR3 HCST HERPUD1 HLA-DQB1 HLA-DRA HOXA11 HSPA8 HSPA9 HTR2B IL16 IL2RG IL32 INPP5F KCNK3 KIF25 KLF8 LCK LRPAP1 LRRC3B LRRC56 LRRC8D LSP1 MAGED1 MAN1A1 MAP4 MEOX2 MFSD2A MRPS10 NAGK NCKAP1L NDUFV1 NEK6 NEURL1 NEXN NNMT NOC2L NOX1 P3H1 PARP10 PDE6H PDK2 PFN1 PGAP4 PIGL PPME1 PPP1CA PPP4C PRB1 PRKAA1 PRKD2 PRRC2B RAB4A RABGAP1L RAC2 RADIL RPN2 RSL1D1 RXRG S100A12 SATB1 SETD3 SF3B3 SHOX2 SLC17A3 SLC22A17 SLC3A2 SLC8A1 SMG9 SRPRA SRSF4 TBX19 TDRD1 TRIM28 TRPV6 TUBA1B UCP2 UPB1 XRCC6 ZBED1 ZNF84
Column: 44342_2024_4_MOESM1_ESM.xlsx-GSE17755_top_table-Gene_symbol

Genes (211): ABI1 ALDH5A1 ANXA1 ARF3 ARPC5 ATP5ME ATP5PF ATP5PO BMP2K BOLA2 BORCS6 C19orf53 CA2 CACNA1I CALML4 CD3D CDC34 CDC42 CDKN1B CHSY1 CLASRP COMMD3 CREBBP DCTN6 DLST DPF2 EEF1B2 EEF1D EIF1B EIF4EBP2 ERH ESAM EXOSC1 FAU FRAT1 GALM GFI1B GID4 GNAS GNL2 GTF2H5 H2BC21 H2BC5 H4C3 HADHB HEATR3 HEMGN HERC2 HINT1 HSPE1 IFT25 IP6K1 KIAA0513 KLF2 KRAS LAMP2 LITAF LRRC25 LSM3 LSM5 LSM7 MAP1LC3B MAP4K4 MAP7 MARF1 MBNL3 MDP1 METAP2 MITD1 MKRN1 MRPL36 MRPL43 MRPL51 MRPL58 MRPS22 MRPS33 MS4A6A MSL3 MTPN MXI1 NCOA1 NCOA4 NDEL1 NDUFA1 NDUFAF7 NDUFB7 NDUFS3 NDUFS4 NDUFS5 NEDD9 NFE2 NGDN NINJ1 NME1 NUAK2 NUDT2 NUMB ODF2L OSBPL2 PAK2 PARK7 PBDC1 PCBP1 PCBP2 PCTP PGD PICALM PIM1 PIP4K2A PLGRKT PLIN3 POLR3GL PPP3R1 PPP6R2 PRDX1 PRICKLE4 PSMB1 PSMB7 PSMC2 PTBP3 PYM1 RAB7A RAC2 RARS1 RARS2 RASSF2 RBBP6 RCSD1 RHOA RIOK3 RNF123 RNF141 ROMO1 RPA3 RPF2 RPL11 RPL24 RPL26 RPL27 RPL30 RPL35 RPL36AL RPL39 RPL4 RPL41 RPL6 RPS10 RPS14 RPS17 RPS20 RPS21 RPS25 RPS27 RPS29 RRP7A SAP130 SARNP SEC11A SEC14L1 SERTAD2 SGK1 SHOC2 SIGLEC10 SLC25A39 SMDT1 SMIM19 SNRPB2 SNRPD2 SOD1 SS18L2 SSBP2 SSR4 STAU1 STX11 TAGLN2 TALDO1 TBC1D9 TCEAL8 TEX30 TGFA TGFBR2 TGM2 TMED9 TMEM158 TMEM256 TMEM258 TNIP1 TOMM7 TRAPPC2L TRAPPC4 TREML2 TRIB1 TRIOBP TSC22D1 TSG101 TTC17 TUBA1A TUBB1 UBAP1 UBE2H UPF3B UQCC2 UQCRH UQCRHL USP38 WIPF1 WIPI1 WNK1 YBX3 YPEL3 ZFP36L1
Column: 44342_2024_4_MOESM1_ESM.xlsx-GSE17048_top_table-Gene_symbol

Genes (185): ACBD5 ACER3 ACLY ACTB ADAM9 ALYREF AMT ANTXR2 ANXA5 APAF1 APLP2 APPBP2 ARF6 ARFGEF1 ARMC10 ARPC4 ATAD2B ATF2 ATP11B ATP5MC2 ATP5MC3 ATP6AP2 ATP6V1C1 BRD4 C5orf22 CALR CANX CAPZA2 CASP2 CCDC117 CCDC6 CCDC88A CLASP2 CLASRP CLEC7A CLTA CNOT2 COPG1 COX8A CPA3 CSK CSNK1A1 CYBB DCAF1 DDX3X DMWD DNAJC14 DPP8 EFCAB14 EHD4 EIF3B EIF4E2 EIF5 ELAVL1 EPG5 FADS3 FBXO33 FCAR FGD4 FOXP1 FUS G0S2 G3BP1 GAPDH GAPVD1 GATA2 GATD3 GDI2 GLIPR2 GLTP GLUD1 GLUD2 GPR132 GSK3B HBB HBD HBM HCCS HINT3 HIPK3 IDH3A IRF2BPL KCNE3 KPNA1 LAMP1 LILRA5 LIN7C LMBR1 LRIG2 LTF MAP3K7 MAT2A MDM4 MKLN1 MON1B MPP7 MRPL23 MRPL44 MS4A3 MTDH NDRG3 NDUFB2 NGRN NONO NRAS OSBP OSM PAN2 PDIA4 PER2 PEX13 PHF20L1 PKN2 PLPP5 POLK PPP2R1B PPP4C PPP4R3A PPP6R2 PRDX1 PRKAR1A PRKDC PSMB4 PSMD5 PTEN PTPN11 QSER1 QSOX2 RAB30 RAPGEF6 RBBP4 RC3H1 RLIM RPN1 RPS27A RYK S100A4 SAFB SBF2 SEPTIN7 SERPINB9 SETX SFPQ SIN3A SLC16A1 SLC25A37 SLC8A1 SMARCA2 SMG8 SMIM7 SNAPC3 SNF8 SNRNP40 SNRPA1 SRSF8 SSH1 STAT2 STAT3 STK38 STRBP STT3A SUDS3 SYNRG TCN1 TES TET3 THOC6 TIMM13 TMEM168 TMEM192 TMOD3 TOLLIP TOMM22 TOR1AIP1 TOR1AIP2 TP53 TRIM44 TRMT1L UBE2I UBE4B VDAC1 VPS29 YPEL3 YY1 ZNF644
Column: 44342_2024_4_MOESM1_ESM.xlsx-GSE21942_top_table-Gene_symbol

Genes (146): ABTB1 ADGRG6 AK7 ANKRD11 ATP12A ATP2B3 B3GALT1 CALML4 CAMSAP3 CASR CAVIN1 CDC14A CGAS CHCHD5 CLEC1B CLEC7A CNFN CNTNAP4 COL28A1 COQ8B CORT CRISP2 CSF1 DCT DEFB108B DIXDC1 DKK3 DLX6 DNAJB9 DSG4 EDDM3A ELAVL2 EME2 EML1 EPS8L2 EVX1 F5 FAM170B FCAR FOXC1 FRAS1 FRMD4A G6PC2 GABRB1 GFRA3 GGA1 GLRB GNG4 GPR37L1 GRAPL GRK4 HBEGF HEPACAM2 HNF4A HTRA4 IL12RB1 IL20RA IRAK3 IRX3 JCAD JRK KLRB1 LALBA LGALSL LHCGR LMCD1 LY6H LZTFL1 MCF2 MDM4 MERTK MESD MROH2B MTURN MYH11 MYOCD NCR3 NFIB NID2 NR5A2 NR6A1 OBSL1 OPRD1 OR2C3 P2RY1 PARP10 PATE1 PCGF2 PCSK2 PGD PHKA1 POLI POU5F1B PRLR PRR12 PTGFR PTK2 PWWP2B RAB3C RBPMS2 RPS6KA6 RPUSD3 RSPH14 RSRP1 SCAMP4 SERPINA3 SFTPB SHMT2 SKAP2 SLC17A1 SLC18A2 SLC22A25 SLC6A2 SLC8A3 SLCO4A1 SOX5 SPAM1 SPATA1 SPEM1 SPI1 SPX SSX2B STX1A SUZ12 SYCP1 TAC1 TANC2 TBKBP1 TCAIM TFPI TFRC THSD4 TIMM8A TMEM223 TMEM40 TRIM2 TRPC7 TSHB UGGT2 USP48 VWF ZFAND4 ZNF385C ZNF385D ZNF771 ZNF814
Column: 44342_2024_4_MOESM1_ESM.xlsx-GSE26484_top_table-Gene_symbol

Genes (197): ABLIM3 ADD1 AGA ANAPC10 ANKFY1 ANKRD27 APPBP2 APPL2 ARFGEF1 ARFGEF2 ARHGAP17 ATP8B2 BANF1 BAZ1A BCL11A BIN1 BLNK C12orf43 CALR CAND2 CCNC CCSER2 CD200 CD22 CD59 CDC123 CDC27 CDKN1C CEP57 CLDND1 CLSTN1 CNPPD1 COMMD10 COX11 CREB1 CREBL2 CTTN DARS1 DHX38 DMTF1 DMXL1 DPP4 DSP DYNLT3 EBP EIF2AK2 EIF2S2 EPB41 ESYT1 FAM13A FAS FCMR FLT3LG FMR1 FXYD5 G3BP1 GGA2 GLOD4 GTPBP4 H2BC21 HDGFL3 HNRNPH3 HP IFI44 IFI44L IFIT3 IFT25 IL21R IL32 IL4R IRF4 IRF7 ISG15 ISG20 ITGA4 ITGAL KAT2B KCTD9 KIF5B KIZ KLHDC10 KMT2A LARP4B LEF1 LEPROT LSM14A LY6E LY75 MACF1 MAF MAN2B2 MAP4 MARCHF6 MMD MOCS2 MORC3 MTRR NADK NAE1 NCOA4 NEK9 NEMF NFYC NIPBL NMT1 NONO NSG1 NSMCE4A NUDC NUP88 OAS1 ORC4 OSBPL2 OXCT1 P2RY14 PANK3 PBXIP1 PDIA4 PEF1 PFKP PHLPP2 PIBF1 PIK3CA PKIG PLPBP PPAT PPIP5K2 PPP1R7 PPP3CA PROSER1 PYROXD1 RAD23A REPS1 RER1 RNF40 RPL14 RPL23A RPL32 RPLP1 RPS14 RPS17 RPS24 RPS6KA3 RTF1 SDHD SEC24B SEL1L3 SIGLEC1 SIK3 SKIC3 SLC15A2 SLC4A1AP SLC75A1 SMARCA2 SMARCD2 SMCHD1 SNRPA1 SOCS2 SOS1 SPCS1 SPECC1L SPTAN1 SPTBN1 SRSF10 ST13 STAP1 STAT5B STAT6 STX2 SYF2 TAB2 TAF7 TASOR TBCB TFDP1 THEMIS2 THUMPD1 TLE1 TMEM176A TMEM248 TNFRSF4 TOP2B TPD52 TPRKB TRADD TRMT11 TRPV2 TTC31 UBAC1 UBE2N UBE3A UBR5 USP10 VPS13D XPO7 YME1L1 ZHX2
Column: 44342_2024_4_MOESM1_ESM.xlsx-GSE141804_GPL_96_top_table-Gene_symbol

Genes (209): ACACB ACTR2 ADGRE5 ADH6 AGRN AIRE AKAP10 ALDH1L1 ALG6 ANKS1A ANO1 ANO2 ANXA10 ANXA9 AP3D1 APBB1IP APC AREG ASH1L ATG4A ATRX AVL9 B4GALT1 BAZ1A BLTP1 CA12 CARD10 CARHSP1 CARS1 CATSPERZ CAV1 CAV2 CCHCR1 CCNT2 CD180 CDC14B CDC42 CEP164 CES3 CHFR CLASP1 CLCN6 CLCN7 CNOT9 CNR1 COQ8A CRABP1 CRELD2 CTAG2 CYP3A43 DELE1 DHODH DNAAF5 DNAJC7 DTYMK DUSP5 EDEM2 EFCAB14 EHF EHMT2 EIF4B ELAC2 ELF2 ELOA EPHX1 ERH ETFDH EXTL3 FAAP100 FAM149B1 FAM53C FAU FBXO17 FBXW2 FETUB FRK GABRQ GAS6 GCKR GFAP GMDS GNAS GNPAT GPATCH2 GPR22 GSAP GULP1 HDLBP HECW1 HLA-DPA1 HLCS HNRNPK HSDL2 HTT IDUA IFFO1 IGF2R IGFBP1 IKZF3 IL10RA IL15 IL7 INPP5F IRF4 ITGAX JMJD6 KCNH6 KCNK7 KCTD9 KDELR3 KIF22 KLF10 KLK6 LARP4B LRRC19 LRRC8B LYZ MADD MAN2A2 MARF1 MARK2 MCM4 MFNG MIA3 MICAL1 MIOS MMP16 MSH3 MXRA7 MYBL2 MYDGF NAMPT NCLN NCOA6 NDUFS3 NFAT5 NPM1 NSD1 OCRL OGFOD3 OSBPL2 PARP3 PAXBP1 PCCB PCM1 PDCD1 PELO PGS1 PHC2 PLEKHA4 PPIG PPP2R3A PRKCA PSMC5 PTPRA PVR RAB11FIP2 RAB35 RANBP2 RAX RBMX2 RER1 RETREG2 ROCK1 SAG SCNN1A SCRIB SDHD SEC62 SERPINB6 SLC25A14 SLC25A36 SLC52A1 SLC7A1 SMN1 SNAPC4 SPAG5 SPATA6 SPDL1 SSH3 SSTR1 STX18 SUSD6 SYF2 SYNJ1 TCF4 TIMM13 TMEM184B TMEM62 TMF1 TMOD2 TNFAIP6 TNFAIP8 TNIP2 TRIO TSC1 TTPAL UBE4A UBN1 ULK2 UPP1 USP53 VDAC1 WHR1 WNT4 ZC2HC1A ZDHHC24 ZNF268 ZNF629
Column: 44342_2024_4_MOESM1_ESM.xlsx-GSE141804_GPL_571_top_table-Gene_symbol

Genes (178): ABHD15 ABI2 ACOX1 AKT1 AQP3 ARF4 ARHGAP24 ARHGAP35 ARMC2 BCOR BMP6 BRD3 BTBD2 CAMK2N1 CARNS1 CAV1 CCDC92 CD1C CD24 CD38 CD84 CDK6 CHAC2 CHEK1 CHML CLMN CREM CUL3 CUX1 CYTH4 CYTIP DCLRE1C DDAH2 DSE E2F6 E2F7 EFCAB13 EGR1 EIF4EBP2 ELL2 ERAP1 ERLEC1 ERP44 FCHO2 FDFT1 FKBP11 FOXP1 FYN GAB1 GALNT2 GAS6 GATAD2A GNG11 GNS GPM6A HADH HIVEP2 HNRNPLL HYCC1 IFI27L1 IKZF3 IL6ST IL7 ING1 ITGAX JCHAIN KIAA1143 KIF13A KNL1 LFNG LGALS14 LPGAT1 LTBP3 MAN1A1 MAN1A2 MAN2B2 MAPK9 MARCKS MFSD12 MGLL MIX23 MLIP MOXD1 MPEG1 MRPL10 MRRF MTFR1 MTMR3 NCF4 NDFIP2 NEXMIF NT5DC1 NUFIP2 NXPE3 OSBP OSBPL10 PAM PARP14 PATZ1 PDIA4 PDK3 PGS1 PHF19 PMEPA1 POLA2 PPIB PRDX4 PRKCB PRKCE PROX1 PRUNE1 PTPN18 PTPN6 PTPRJ RAB1A RGP1 RGS13 RHOBTB3 RNF141 RPA1 RPL15 RPL35A RRM2 RTL6 SAR1A SAR1B SCARB2 SGPP2 SH3GLB1 SHLD1 SIGLEC10 SIGLEC5 SLC25A37 SLC25A51 SLC2A5 SLC35F6 SLC43A2 SLC44A1 SMAGP SMDT1 SMG7 SNN SORD SPATS2L SPECC1L SPIB SRGN SSMEM1 ST14 STT3B SUB1 SUMF1 TCF3 TFDP2 TLR10 TMEM273 TNFSF9 TOP1MT TP53I13 TPM1 TRAF3IP2 TRAM1 TRIM2 TSN TXNDC15 TYMS UNC5B VEGFA WDFY4 YME1L1 ZBTB42 ZCCHC14 ZDHHC14 ZMAT3 ZNF35 ZNF395 ZNF559 ZNF747
Column: 44342_2024_4_MOESM1_ESM.xlsx-GSE30153_top_table-Gene_symbol

Genes (201): ABCB1 ACSL1 ADGRG1 ADGRL1 ADRB2 AGAP1 AKR1C3 AKR1C4 AMOT ARHGEF9 ARK2C ARL4C ATP2B4 AUTS2 B3GAT1 BNC2 BRD10 C1orf21 CACNA2D2 CAMK2N1 CARNS1 CCR3 CD160 CD163 CD1C CD2 CD244 CD247 CD96 CDH23 CDKN1C CERK CLDND2 CLIC3 CLIC5 CMKLR1 COLGALT2 COLQ CREG1 CST7 CTSW CYP4F22 DCANP1 DHRS3 DTHD1 EAF2 EHD4 ENPP3 EOMES EPHX4 EPSTI1 ERBB2 EVA1C FBXO32 FCER1A FCN1 FCRL6 FEZ1 FGFBP2 GALNT11 GATA2 GK5 GNLY GPR68 H1-0 H4C8 HDC HENMT1 HGD HOPX IFI27 IFI44 IFI44L IFNGR2 IL18RAP IL2RB IL4 IL5RA IL7R ITPRIPL1 KIR2DL1 KIR2DL4 KIR2DS1 KIR2DS3 KIR2DS5 KIR3DL1 KIR3DL2 KIR3DL3 KLF12 KLRB1 KLRC1 KLRC3 KLRD1 KLRF1 KLRG1 LAMP2 LGALS3BP LGR6 LINGO2 LPA LRRC26 LYPD2 MATK MBP MCEMP1 MGST1 MID2 MMP23B MS4A2 MTARC1 MYO6 NCALD NCAM1 NCR1 NCR3 NLRC3 NMUR1 NPC1 NPRL2 NUAK1 OLFML2A OSBPL5 OTOF PABPC4 PAFAH2 PALLD PARP8 PDE8B PDGFD PDZD4 PID1 PLBD1 PLEKHA1 PLEKHF1 PMP22 PPM1L PPP2R2B PRF1 PRKCH PRR5L PRSS23 PTCH1 PTGDR PTGDR2 PTGDS PYHIN1 PYROXD2 RAB11FIP5 RHOBTB3 RHOC RNASE1 RNASE2 RNASE4 RNF125 RUNX3 S100A8 S1PR5 SAMD3 SEMA4D SETMAR SFTPD SH2D1B SLC1A7 SLC4A4 SMAD7 SNTB2 SOX13 SPATS2L SPON2 SQOR STN1 SYTL2 SYTL3 TANC2 TARP TCN2 TEF TFDP1 TFE3 TGFBR3 TKTL1 TMEM181 TNFRSF21 TNRC6C TOGARAM2 TRIM51 TRIP6 TSEN54 TSHZ1 TSPOAP1 TTC16 TTC38 UCP3 UHRF1 USP18 WDR73 YPEL1 ZBTB16 ZC3HAV1 ZNF365 ZNF831
Column: 44342_2024_4_MOESM1_ESM.xlsx-GSE81622_top_table-Gene_symbol

Genes (194): ABCB1 ACADVL ACOT9 ADAR ANKFY1 ANKRD22 ARPC4 ARSB ASGR2 ATL3 AUTS2 BATF2 BCL11A BNIP2 BST2 C3AR1 C4orf33 C6orf136 C9orf72 CCDC50 CCR1 CD14 CD1C CD79B CDC37 CDC42 CEACAM1 CHMP5 CIRBP CKAP4 CMPK2 CMTR1 CNTNAP1 CXCL10 CXCR5 CYB561D1 CYBB DBNDD1 DDX60 DDX60L DHX58 DRAP1 DYNLT1 EIF2AK2 EPSTI1 EXO5 FAM43A FBXO6 FCGR1A FEZ1 FUT4 GADD45B GARRE1 GBP1 GLRX GNA15 GNG7 GPR183 GRN GSTO1 H1-0 HELZ2 HERC5 HERC6 HES4 HNRNPDL HNRNPUL1 IFI16 IFI27 IFI35 IFI44 IFI44L IFI6 IFIH1 IFIT1 IFIT2 IFIT3 IFIT5 IFITM1 IFITM3 IL1RN IRF7 IRF9 ISG15 JAK2 JMJD7-PLA2G4B KLF13 KLHL22 KLRB1 KLRF1 LAMP3 LAP3 LGALS3BP LGALS9 LMO2 LY6E MAD2L1BP MEF2D MOV10 MT1A MT2A MX1 MX2 MXD4 MYD88 NBN NCOA7 NEXN NIBAN3 NT5C OAS1 OAS2 OAS3 OASL OSCAR OTOF PARP10 PARP12 PARP14 PARP9 PATL1 PDZD4 PHF11 PKM PLSCR1 PPP1R13B PRKCSH PSMB8 PTGDS PTTG1 RABL2B REC8 RGS19 RIGI RNASE2 RNF213 RSAD2 RTP4 RUSC1 S100A6 S100A8 S100A9 SAMD9 SAMD9L SCO2 SERPING1 SGSM2 SH2D1B SIGLEC1 SLC43A3 SLC9A7 SNRNP70 SNTB1 SOCS1 SORT1 SPATS2L SPCS3 SPTLC2 SQOR SRBD1 SRGAP2 SRRM2 SRRT SRSF4 SRSF5 STARD8 STAT1 STIP1 STMN3 TAP1 TCTN1 TDRD7 TENT5A TNFAIP6 TNFSF10 TNFSF13B TOR1B TRAFD1 TRIM21 TRIM22 TRPT1 TYMP UAP1L1 UBE2L6 UNC93B1 USP18 WDR59 XAF1 ZBP1 ZCWPW1 ZDHHC11 ZNF329 ZNFX1 ZSCAN18
Column: 44342_2024_4_MOESM1_ESM.xlsx-GSE72326_top_table-Gene_symbol

Genes (204): ABCA2 ACTN4 ADCYAP1 ADD2 AFG3L2 AGPAT1 AHDC1 AKR7A2 AP2A2 AQP2 ARF4 ARF6 ARHGDIA ARIH1 ARPC4 ARRB1 ATG12 ATP6V1A AVPR1B B2M BAIAP2 BHLHE40 CACNB2 CALR CAT CBX6 CD1A CD81 CDC40 CES2 CHMP2A CLEC16A CLTA CNMD CORO1B CORO7 CSNK1G2 CTNNBL1 CYBB CYP2A7 DAZAP2 DLEC1 DNAJC7 DOCK1 DPP8 DUSP1 DVL2 E2F4 EEF1A1 EIF2AK1 ELF1 ENDOD1 EPOR ERAP1 EWSR1 EXOSC4 FAM89B FCAR FKBP5 FLOT2 FN3K FPGS FTH1 FUS GAA GAS6 GDI1 GGA1 GLUL GRK2 GRM6 GTF3C4 GTF3C5 HDHD5 HMGB1 HNRNPAB HNRNPH1 HNRNPK HP1BP3 HS1BP3 HSP90B1 HSPA9 IGF2R INPP5D INTS1 INTS15 KCNMA1 KDELR3 KIF5B KLF15 KRT10 KRT2 LILRA5 LYPD3 LYPLA2 MAP2K2 MAP3K11 MAP3K3 MAP3K7 MAX MBD2 MCF2L MGLL MLXIP MT1H MYL3 MYO9A NAA60 NCBP2 NPY5R NSD2 OAZ1 OGT PACS2 PAFAH1B3 PARVB PAX8 PDCD11 PGLYRP4 PHACTR4 PIP5K1C POLRMT PPIG PPP2R2D PPP3CA PPP4R3A PRKACA PSMB4 PSMD9 PTCD2 PTGS1 RAB1A RAB26 RAD51D RASSF7 RBM8A RDH11 REEP4 RELA RETREG2 RIMS3 RIPOR1 RNASEH2B RNPEPL1 RO60 RPL23A RPL31 RPL37 RPL39 RPS24 RPS6 RPS6KB2 RUNX3 RUSC1 S100A8 SEC14L5 SF3A2 SFN SIRT6 SIVA1 SLC16A2 SLC25A11 SLC35D2 SLC38A10 SLC38A7 SLC52A2 SMPD1 SOX4 SPRY4 SPTBN1 SPTLC1 SRSF3 SS18 SSB SSTR4 STX16 TBC1D10B TBC1D22A TBX6 TEX261 THAP11 TIAM1 TMEM151B TMEM161A TMEM258 TMPRSS11D TMSB4X TTLL4 UBE2D4 UBE2G2 UBE4B UFL1 VAMP2 VPS41 VPS9D1 WASHC4 WNT6 WWOX YME1L1 ZMIZ2 ZMYND8 ZNF124 ZNF215 ZNF444
Column: 44342_2024_4_MOESM1_ESM.xlsx-GSE11907_GPL_96_top_table-Gene_symbol

Genes (184): ABI2 ABLIM2 ACAP3 ADPGK AFF4 AHNAK AKIRIN2 ALG13 ALYREF ARF6 ARHGEF11 ARID2 ARL8B ARLN ATP11A AZI2 BAHCC1 BCL2L13 BIVM BRK1 C19orf18 C2orf68 C5orf24 C8orf58 CAPN1 CARMIL3 CCDC125 CCDC47 CCDC88C CCNI CCNY CDCA5 CDIP1 CDK14 CDRT15 CHMP4B CLASP1 CLEC2D CLEC7A CLK4 CNBP COLGALT1 COPS9 CRTC2 CTSC DAP3 DDX59 DHRS12 DOCK11 DYNLT2B EDC3 EGLN1 EGR1 EML4 ENSA EPC1 ERCC6L2 ERN2 EXOC4 FAM76B FBXO4 FOXC2 FYRD1 G3BP1 GCC1 GOLGA2 GPRIN1 HINT2 IAH1 ICA1L IFITM10 IL17RD ING3 IPO9 ISY1 IWS1 JMJD1C KCNQ3 KCTD5 KLHDC4 KRTAP17-1 LENG1 LNPEP LSM14B LYAR MAP3K2 MAP6D1 MCM4 MED23 MIDEAS MKLN1 MOB3A MRPL41 MSI2 N4BP2 NAA15 NDUFA2 NGRN NICN1 NOM1 NRBF2 NUCKS1 NUP133 ORMDL3 OXR1 PARL PDE7A PGP PGPEP1 PHF5A PLEKHG2 POLR3E POU2F1 PPIL4 PPP1R3F PPTC7 PROM2 PRPF40A PSPC1 PTGFRN RAB11FIP1 RAB8B RALGPS2 RASAL3 RASSF3 RBM33 RBM47 REL REPIN1 RESF1 RNF26 ROCK1 RP9 RPL37 RRP1 RSPO1 RSPRY1 RTL6 SAMD1 SDK2 SEC22C SEMA5B SESN3 SLC12A9 SMIM15 SNX5 SRSF3 SSBP3 SSC5D SSR1 ST8SIA4 STAT1 STK17B STK26 TDP1 TECPR1 TIMM21 TLE4 TM9SF3 TMC8 TMEM117 TMEM184A TNKS2 TNRC6A TNRC6B TUG1 TYW5 UBASH3B ULK4 USP9X UTP23 VPS37D VSX1 WDR20 WNK2 ZFP42 ZFTRAF1 ZNF117 ZNF224 ZNF274 ZNF275 ZNF316 ZNF607 ZNF652
Column: 44342_2024_4_MOESM1_ESM.xlsx-GSE11907_GPL_97_top_table-Gene_symbol

Genes (204): ABHD3 ACTL6A AGER ALAS2 ALDH16A1 APAF1 AQP10 AQR ARFIP1 ARID5B ARL5B ASIC1 ATAD2 BBS2 BCL2L11 BDH1 C1orf116 CASP10 CCNK CD200R1 CD248 CFAP298 CGB3 CLN5 CMSS1 CNOT10 CNOT6L COPS5 COQ5 COXFA4L3 CREB3L4 CRELD1 CRYGS CSNK1G3 CXCL2 CXCL3 CXCR4 CYP2J2 DDX18 DEFA3 DENND1B DESI2 DHODH DMXL1 DRC10 DUSP4 DUSP8 ECHDC1 ECRG4 EDEM3 EEA1 EMP1 ENC1 ERGIC2 ERRFI1 EVL EZR FAM124A FBLN5 FFAR3 FNTA FOSL1 FSTL1 FUT7 GCNA GIMAP8 GPR65 GRSF1 GTF2H1 HAL HGH1 HIBCH HPF1 IFT88 IL19 IL1B INTS8 KCNK5 KHDC4 KLRC1 KRTAP2-3 KYAT1 LCOR LRPPRC LRRN3 LYRM7 MAP3K8 MCM3 MCTS1 METTL3 MFSD8 MRNIP MRPL24 MRPL51 MSH2 MTNAP1 MXD1 MYB NAMPT NEFH NHLRC4 NKX3-1 NOG NRCAM NSUN5 NT5DC1 OCIAD1 OMA1 ORC4 OSGEPL1 OSR2 OTUD1 OXCT1 PAIP2B PAQR8 PCBD2 PDE7A PER2 PEX11B PFKFB3 PHC3 PILRB PNPT1 POLR2H PPIE PPP1R3B PREPL PUS1 RAD54B RASA4 RFC4 RGS16 RIMBP3 RIOX2 RMDN2 RMND5B RNF6 RPRD1B RPUSD3 SALL2 SAMD8 SCLY SDR39U1 SELENOI SEMA3F SFR1 SIRT5 SLC25A12 SLC4A10 SLC7A5 SLF2 SMAD7 SOCS1 SOCS4 SPAG16 SPRY1 SRSF1 SSH2 SUPT20H SYNRG TASOR TBL1XR1 TCAF2 TENT5C TFCP2 THAP8 THBD THEM6 TIPE2 TMCO6 TMEM168 TMEM218 TMEM272 TMEM70 TNFRSF10B TNS1 TRIB1 TRPV1 TSEN2 UBE2J1 UFSP2 ULK2 USF3 VSIG1 WASHC4 WNT5B ZBTB21 ZC2HC1A ZC3H4 ZDHHC20 ZFAND5 ZFTRAF1 ZKSCAN1 ZMYM1 ZNF229 ZNF234 ZNF30 ZNF302 ZNF397 ZNF48 ZNF610 ZNF782 ZNF789 ZRANB2
Column: 44342_2024_4_MOESM1_ESM.xlsx-GSE142153_top_table-Gene_symbol

Genes (186): AAMP ACAA1 ACAP1 ACAP2 ADAR ADPGK AK6 AKAP17A AKNA ANAPC16 AQP12B ARAP1 ARFGAP1 ARHGAP4 ARHGAP45 ASMTL ATP2A3 ATP7B BANF1 CA5B CCL3 CCL3L1 CCL4L1 CD160 CD4 CD59 CDK2AP2 CHFR CHKA CKS2 CMKLR1 CNOT3 COASY CTSW CYTH4 CZIB DBI DCAF8 DENND5A DGAT1 DHX16 DHX38 DIP2B DMAC2L DNAJC5 DYNLRB1 ECI2 EDARADD EEF1B2 EHBP1L1 EIF5A ENSA ERI1 FAM133B FAM156A FAM156B FAM217B FBXO38 FES FEZ1 FGD3 FHIP2A FKBP3 FLII FRG1 GNGT2 GNLY GRAMD1A H6PD HIGD1A HNRNPUL1 IER2 IFFO2 IL2RG IL4R IMPDH1 INO80D INPPL1 INTS3 IP6K1 IQSEC1 KBTBD2 KIAA1143 KIR2DL4 KLC1 KLHL21 KLHL6 KLRF1 LAMP1 LAPTM5 LARP4B LASP1 LSM6 LYRM2 MAEA MED1 MED7 MEPCE MIEN1 MPHOSPH6 MRPL19 MRPL48 MSL3 MTMR10 MVP MYH9 MYO9B NADSYN1 NCLN NDUFAF4 NIN NISCH NLRC5 NOMO3 PDCD10 PDE7A PHF5A PHYKPL PNKP POFUT2 PPP1R21 PRCP PRDM1 PRKAR2A RAB40C RAMAC RASGRP2 RBCK1 RDH11 REC8 RFX1 RHOC RHOT1 RPL21 RPL41 RPS6KA1 SAR1A SCNM1 SELENOO SELENOW SF3B1 SH2D3C SKIC2 SLC12A9 SLC38A10 SLC71A2 SLC8B1 SLC9A8 SNRPC SNU13 SREBF1 STAT5A STK11IP STX8 TAOK3 TBC1D10C THOC5 TKT TM2D1 TMEM14B TMEM167B TMEM259 TMEM35B TPRKB TRABD TRPC4AP U2AF2 UIMC1 UNC93B1 UPF1 UQCRB VAV1 VPS39 VPS8 VPS9D1 WDR37 XRN2 ZBED1 ZBTB17 ZBTB49 ZNF2 ZNF226 ZNF341 ZNF585A ZNF839 ZNHIT3
Column: 44342_2024_4_MOESM1_ESM.xlsx-GSE119600_top_table-Gene_symbol

Genes (193): ADAM9 ADM AIM2 ALPL ANXA3 APMAP ARHGEF9 ARRB2 ATM BMPR1A BMX BST1 CA5B CACNA1E CARD6 CASK CAT CCR7 CD177 CD274 CD28 CD3E CD59 CD63 CD96 CLIC1 CR1L CST7 CTC1 CTSA CYSTM1 DACH1 DENND2D DET1 DHRS13 DSC2 DSE DUSP16 DUSP3 DYSF EEIG1 EHD1 EMILIN2 ETS1 F5 FCAR FCER1G FCMR FLOT1 FLOT2 FTH1 FTL FURIN FUT7 GADD45A GADD45B GALNT14 GAPDH GARRE1 GATA3 GDE1 GFUS GPAT3 GPATCH8 GPR141 GPR15 GPR84 GRAMD1C GRB10 GYG1 GZMK HDAC4 HDGF HK3 HP HPSE IFI30 IGF2BP2 IL4R IL7R ITGAM JADE2 KCMF1 KLF12 KLHL2 KREMEN1 LAMTOR1 LCLAT1 LEPROTL1 LHFPL2 LILRA5 LIMK1 LIMK2 LMNB1 LRPAP1 LY9 LYPLA1 MAFG MAGED1 MAP3K20 MAPK14 MBOAT2 MCEMP1 MCTP1 MGAM2 MGAT4A MIIP MMP9 MPZL1 MSRB1 MTARC1 MYC NARF NCF4 NCR3LG1 NELL2 NFATC3 NFE2 NFX1 NLRC4 NPAT NQO2 NRG1 NUCB1 OGT OSBPL10 OSBPL3 OSCAR OSM PASK PBX1 PCNX2 PCYT1B PFKFB3 PGD PGLYRP1 PINK1 PNPLA2 PSENEN PSTPIP2 PYGL RAB31 RAB32 RCBTB2 ROPN1L S100A12 S100A4 S100A6 S100A9 SARAF SEMA4A SEPTIN14 SHKBP1 SIDT1 SIGLEC5 SIGLEC9 SIRPD SLC22A4 SLC25A37 SLC26A8 SLC2A3 SLC37A3 SLC38A1 SLC40A1 SMARCD3 SNX3 SOCS3 SPTB SQOR SRPK1 ST3GAL2 ST3GAL4 ST6GAL1 STOM TALDO1 TCF7 TDRD9 TESPA1 THADA TLR5 TNIP1 TRAF5 TSPO TTC39C TTC9 TUT4 TXN UBAP1 UPP1 UTP25 VPS9D1 VWA8 ZNF398
Column: 44342_2024_4_MOESM1_ESM.xlsx-GSE126124_top_table-Gene_symbol

Genes (198): ABLIM3 ABT1 ACSBG1 ACTN1 ACTR5 ADGRG3 ALOX12 ANKMY2 APH1B APP AQP9 ARPC5L BASP1 BEX3 BLCAP BMS1 BUB3 C1orf174 C5AR1 CA2 CALD1 CAVIN2 CCDC93 CCNL2 CCR1 CD160 CD247 CD93 CDK5RAP1 CLK4 CLU COQ8A CORO1C CTTN CXCL1 CXCL5 CYP1B1 DDX1 DDX39A DNAJB6 DSE DYNLRB1 EGR1 EGR2 EGR3 EIF4G1 ELF2 ELK3 ENDOD1 EPOR EWSR1 F13A1 FBXO21 FKBP11 FOSL1 FTH1 FUBP1 GABARAP GLA GNG11 GNG5 GOLGA8N GPX1 GSAP GSTO1 GUCY1B1 H2AC6 H2BC12 H2BC12L H2BC21 H2BC5 H2BC9 HCAR3 HIGD1A HLTF HMGB1 HNRNPA1 HNRNPD HNRNPDL HNRNPU IFNAR2 IL1R1 ILKAP ITGB3 ITGB5 KAT6B KLRF1 KRI1 KRR1 LCN2 LEPROT LUC7L LY6G5C MACF1 MAP3K7CL MARCHF2 MATK MCUR1 MEIS1 MFAP3L MLH3 MMD MPL MPP1 MRPL9 MTO1 MYL9 NACA NAMPT NARS1 NCK2 NELFCD NFATC2IP NGLY1 NPRL2 NPTN NRGN OGT PDGFC PDLIM1 PF4 PF4V1 PGRMC1 PHLDA1 PICALM PLAUR PLCG1 PNN PPBP PPP2R5A PRKAR1A PRKAR2B PROS1 PTCD3 PTGDS PTGS1 PTPN12 PUM1 PWP1 QKI RAB11A RAB1B RAB31 RAB7A RAP1A RASSF1 RBM25 RBM5 RGS10 RNF11 RNF114 RNF24 RTN2 RUFY1 RXRA SAFB SAT1 SDC2 SEC24C SERPINB2 SIRPA SLC20A1 SLC22A4 SLC33A1 SLTM SNAP23 SNRNP70 SPARC SRSF5 SSBP1 SUGP2 SUPT7L SUZ12 SYNE1 TBXA2R TFB2M THBS1 TMEM140 TMEM158 TMF1 TPM1 TPM4 TREM1 TSC22D1 TUBB1 U2SURP UBE2B UBE2I UVRAG VCP WBP2 WDR1 WIPF1 WIPI1 XK ZAP70 ZBED1 ZNF185
Column: 44342_2024_4_MOESM1_ESM.xlsx-GSE3365_top_table-Gene_symbol

Paper: PMC11221123 (part 1 of 3)
